Paper: PMC11350841
Gene lists read by software from the paper's tables and supplementary files (Rummagene). Names were converted to human gene symbols, whatever the organism studied; row order is not kept.

Column: animals-14-02320.nxml-Table_1-Gene
Genes (6): GAPDH, CD36, CACNB2, ANGPT4, STMN1, WNT6
